Paper: PMC5952643
Gene lists read by software from the paper's tables and supplementary files (Rummagene). Names were converted to human gene symbols, whatever the organism studied; row order is not kept.

Column: 12902_2018_Article_257.nxml--Gene
Caption: primarily obesity and nephropathy. A summary of the relevant findings is shown in Table **3**  List of genomic variants and their respective minor allele frequency (1000 Genomes, TSI dataset) that have been identified in the probandGHRLENPP1WFS1SUMO4IRS2KCNJ11SOD2ADCY3
Genes (8): ADCY3, ENPP1, GHRL, IRS2, KCNJ11, SOD2, SUMO4, WFS1
